Source: Rummagene, which extracts columns of genes from supplementary tables. Genes are given as human symbols even where the study used another organism, and not in the table's order.

Genes (53): INPP4A TAB1 FAM47E SHISA9 PRKCG GAS2 LIMS2 DIO3 INSYN1 PNMA8A ADGRA3 TUB ALDH1A2 CHGA NHSL1 SPEF2 PLXDC2 PCSK9 FLT3 FAM110C AP4M1 MEOX1 GRM4 ZNF536 HRH3 RAE1 VWC2 TSC2 SERPING1 SPG7 ASCL2 DAW1 RASSF2 LHX6 HCN4 GARIN5A ACTA1 PITPNM3 TRAM1L1 SH3RF3 GSTM4 SORCS2 IGF1R DTNBP1 RPS6KA2 GABBR2 TNFRSF1A FADS2 TAFA5 CFAP221 GPM6A EBF3 CHST8
Column: 12933_2024_2351_MOESM4_ESM.docx-0-Gene_name

Genes (100): SLC11A1 SORBS3 RABGAP1L REM2 INPP4A CDH4 EN1 AGBL1 ZNF618 ANKS1B DOK4 CAPS2 SERTM1 RASAL1 TIGD3 TMEM168 UBE2E1 CD96 JARID2 ZNF704 HRH1 CYRIA KLHL31 C7 PIEZO1 SEMA4B HYCC1 LOXL1 ARL15 HRK WDFY2 DNAAF1 KRT3 CCK OTX2 TNKS AHR NOS1 MYO5B FOXP1 AXIN2 MEIS2 ARRB1 CD160 KIAA0753 GPR25 MXRA8 CASC3 ACTN4 AP3B2 ADAP1 TXLNB CP PEX10 PCDH9 KRT222 PAX3 ADAM33 TIPIN CIMIP5 TEK FKBP9 MPL CBLN2 FGF14 SH3TC1 PAX7 DCHS2 MICAL3 DEFB134 ZFHX3 TSPEAR WNT7B MCMDC2 GRIN2D ZFP1 ANKMY1 CYP2W1 MBNL1 PIEZO2 HMGXB4 SCOC ADD2 BCAN STK4 ACVR1C EML6 ADO PLA2G12B FUT1 OSBPL3 ITPR2 COL4A2 PTPRN2 SMO ARTN JPH2 CUL3 RFX6 TSPAN18
Column: 12933_2024_2351_MOESM5_ESM.docx-0-Gene_name

Genes (22): TNFSF14 CRTAM GZMA SIGLEC1 IL18R1 MDGA1 ACVRL1 MATN3 VEGFA OSM HGF NTRK3 NMNAT1 IL6 CXCL11 CD6 CCL11 FGF21 CXCL10 SMPD1 LTA CXCL9
Column: 12933_2024_2351_MOESM9_ESM.docx-0-mDNA_variable

Paper: PMC11245869
